Paper: PMC10968894
Gene lists read by software from the paper's tables and supplementary files (Rummagene). Names were converted to human gene symbols, whatever the organism studied; row order is not kept.

Column: cells-13-00505.nxml-Table_1-Name
Genes (7): SOCS2, SOCS4, SOCS3, SOCS5, SOCS7, SOCS6, SOCS1
